Paper: PMC7539423
Gene lists read by software from the paper's tables and supplementary files (Rummagene). Names were converted to human gene symbols, whatever the organism studied; row order is not kept.

Column: 12920_2020_802_MOESM1_ESM.xls-Sheet1-Additional_Table_S1_Genes_within_the_two_probands_deleted_22q13_31-22q13_33_segment_and_associated_disorders_with_the_pLI_score_computed_by_ExAC
Caption: hands and feet, fifth finger clinodactyly of the right hand and dysplastic nails (Fig. **1**)  Additional file 1: Table S1. Genes within the two probands’ deleted 22q13.31-22q13.33 segment and associated disorders, with the pLI score computed by ExAC (http://gnomad.broadinstitute.org/)
Genes (44): PRR5-ARHGAP8, RIBC2, ARHGAP8, CERK, GTSE1, HDAC10, CDPF1, TBC1D22A, PHF21B, PPARA, TRABD, PANX2, MLC1, ATXN10, DENND6B, MAPK12, PRR5, RTL6, ALG12, IL17REL, TRMU, ZBED4, PLXNB2, GRAMD4, SELENOO, CRELD2, FBLN1, NUP50, UPK3A, TAFA5, MOV10L1, PPP6R2, SMC1B, WNT7B, PKDREJ, MAPK11, PIM3, TTLL8, KIAA0930, CELSR1, BRD1, TUBGCP6, SIRAL2, TTC38
